Paper: PMC9936487
Source: Rummagene, which extracts columns of genes from supplementary tables. Genes are given as human symbols even where the study used another organism, and not in the table's order.

Column: 40001_2023_1032_MOESM2_ESM.xlsx-DiffMeth_880_CpG_RnBeads-Unnamed_9
Caption: variables such as age and cellular components estimation (obtained from Steve Horvath’s Epigenetic Clock) [1**2**]  Additional file 2: List of the 880 significant differentially methylated CpG sites obtained by the RnBeads Differential Methylation analysis. Annotation of Illumina positions was obtained using wANNOVAR. The different columns are explained as: Illumina_TargetID: site id; Chr: chromosome of the site; Start: start coordinate of the site; End: end coordinate of the site; mean.diff: difference in methylation means between the two groups: mean.g1(mild)-mean.g2(severe); diffmeth.p.val: p-value obtained from linear models employed in the limma package; diffmeth.p.adj.fdr: FDR adjusted p-value of all sites, Epimutation_Type: classification of the differentially methylated site; Func.refGene: CpG site classification according to the position of the annotated gene; Gene.refGene: Gene name associated with the differentially methylated site; GeneDetail.refGene: relative distance(s) from nearest gene(s); 21_CpG_SIGNATURE: CpG univocally associated to Group 4
Genes (484): UNC5B MAPK10 DNPEP NSD3 NINL MED8 ARHGAP22 C2CD2 SMG6 UBE2O NT5DC4 CPNE6 TP53I11 COX5A PHOSPHO1 CHLSN NDRG1 UPF2 GLG1 DCAF10 SH3BP5 ANKS3 ADGRD1 XPO6 ZC3H11A IL12B FOXK2 SRC ABCA1 USP46 TM4SF5 HM13 ZMYND10 COL23A1 A4GNT PRKCE CUX1 SMIM19 DRC8 RET MAST4 QTMAN MBD5 SERPINB8 IL18RAP DNAJC7 BBOF1 MINDY3 MCU DENND1A HRC PAK1 TCF3 SMARCC1 SEMA5B CD101 CD2AP SSH2 IQSEC1 LMTK2 ABCG1 KIF7 ARHGEF3 RUFY4 TFDP1 IGFBP5 CPNE2 ART4 MECOM POLA2 PHRF1 UBXN4 SECTM1 DNAH1 PPM1A PLD3 DAZAP1 SMAP1 NOTCH2 MORC3 NEDD9 TNFRSF11A PRPF39 PARD6G CLDN19 FIG4 DAW1 CD244 ASCC3 COL11A2 PCCA CREB3L2 CARD11 FSCN3 MSI2 EVI5L IL34 CCDC182 SPATA13 P4HA3 TENT5A FOXK1 ZZEF1 PIK3CD ATXN1 DBNDD1 SERPINE2 VDR GALNT10 SMIM12 PHF3 SLC24A4 USP36 RIN2 DYM QRICH1 KHDRBS2 ELK3 MVB12B SLAIN1 GRB10 ZNF827 CDO1 CLCN6 CSNK1D SRR TKT KMT2A TTC39A MAML2 ADGRV1 ROBO4 SHANK2 SUFU CNOT1 ASB7 TRIL RAPGEF1 ITGB8 SYNE3 TF COQ8A ELAPOR2 SETD2 PLEC NSMF TTC7B ADIPOR2 NOTCH1 NEIL2 CREB5 PACSIN1 NCK2 GANC RPS6KA2 TBC1D22B CDIP1 TRIM8 SCN2B MPRIP DGKI CARS1 EIPR1 SRCAP SF3B2 GORAB CAP2 IRF2 FOXN3 PROSER3 TBATA CARS2 CHD3 UBR5 FBLN2 ATXN2 MBP ATP2B4 SMG9 TSC2 SEMA3C RGS12 DSE CRNKL1 ZFHX2 MICU1 GABARAPL1 SHROOM1 MDN1 FLII ITSN2 RSRC2 MBNL1 GARNL3 STAT6 PSMD1 ARSG PKN1 ADGRE3 ICA1 OAS2 PHACTR2 APBB1 CECR2 TRIM2 IQGAP1 SEMA6D CRK RALGDS SLC25A46 OVOL1 DOCK4 XYLT1 RAPGEF3 FOXP2 LMNA TRIO MCF2L PWWP2B CHCHD3 CCNY CDC27 DDHD1 EIF4ENIF1 PITPNM2 RPTOR PRR3 KIAA0513 SLC11A1 PHAF1 RAB7A LRP1 APOBEC3H NRDE2 DHX16 TSGA13 WRAP73 RNF4 ADTRP NCOR2 PLCD1 PPIL2 STK39 MNDA RBFOX3 RPS9 MGAT5 MRM3 TCEA1 C5orf63 USP24 KCNAB2 LIMS2 PDLIM7 SNORC ZNF438 ARHGAP24 DCDC2C LPP ARHGAP26 TSPAN2 ANKMY2 MYO7A SYTL3 ZNRF1 ADCY7 ZDHHC8 FBLN5 ACAP2 FSTL4 CALHM1 TMEM91 INSL6 VPS13C MRTFA KCNH6 TNC CDC42BPB ZNF599 CDC42EP3 STX7 NKAIN2 TIGD2 GCK NUMA1 DNMT3A SP100 MAPKAP1 ZNF710 THAP4 TTLL5 NAV2 SLC39A14 SGMS1 TNIK ROR2 BTBD9 JPT1 ADAR UBXN11 LAMB1 SLC1A2 KASH5 ITPK1 CCSER1 ESPNL SRGAP3 TNFRSF21 ULK4 ENPEP HDAC4 PARP12 B4GALT5 ZNF280D ELMO1 STRIP1 GET4 WDR64 ZNF516 ARHGEF7 RAD51B SLC37A1 SEMA4D GALNT18 LPIN2 MLXIP DISP1 LTF RBM47 LAMB3 KMT2C KAZN BAHCC1 PNLIPRP3 CWC27 SCARF1 FBXW2 PCNA AGO2 OR10P1 RHOBTB2 SEC14L6 LETM1 ANAPC16 SERINC2 CTBP2 YPEL5 LRCH3 CENPM SUCO BAIAP2 EP400 PAG1 MDM2 EPHA4 SLC43A2 AKAP9 DYRK1A CSF1R ZNRF2 TANGO2 TOP1MT P3H3 EIF3D FLT3 TNF NIN LRRN4 CHL1 NOL4L NTNG2 WDR25 OTOF BBS9 SYNPO2L TFF3 EEPD1 CIROZ P2RX3 HBS1L VPS13D PLCXD2 CLIC1 KDM4B NECAP1 RASGRP2 NAGK EPSTI1 TCF7L2 FBRSL1 DIP2A DCBLD1 EDC3 PRELID2 CYS1 ACSM6 LPAR5 ANKRD44 FCHSD2 PACS2 IQCE SAMHD1 KCNMA1 DPYSL5 ATXN7 ARHGEF10L FOXP1 STXBP6 BICD1 NLRP3 SEPTIN9 EMC1 LYST KMT5C GFOD1 MAP3K5 NUP37 MEIKIN PLBD1 ATP8B3 CAMP RILP ABCA2 CBFA2T2 MGRN1 DEF8 TINAGL1 ANO6 VTI1A SHF TSPAN15 BIRC6 ABTB2 PSMA1 PEAK1 XXYLT1 AMBRA1 KMT5A ACSL1 UBA7 ABR GNB3 AQP3 CD226 IL1R1 MYO1E PIPOX NOD1 DDI2 KALRN USP3 ANO3 TG RFX8 NFAM1 NAP1L4 ARID5A SLC7A5 FBXW7 AKAP6 FLT1 TRIB1 ADSS2 ZFHX3 MVP SLC29A3 PCSK5 METTL9 DNAAF9 MRTFB MCTP2 MLPH DLGAP2 ANKLE2 NYAP1 POU2F2 CAMSAP1 HIPK2 CORO2B CMTM8 NSMCE2 SP110 RUNX2 ZNF48
